Paper: PMC9515575
Gene lists read by software from the paper's tables and supplementary files (Rummagene). Names were converted to human gene symbols, whatever the organism studied; row order is not kept.

Column: frai-05-918813.nxml--Unnamed_0
Caption: and columns representing patient features (variables) including patient demographics, diagnoses, medications and labs. In **Table 1**  Names, grouping, and descriptions of patient variables for hypertension datasetF1F2F3F4F5F6F7F8
Genes (6): ATP5PF F2 F3 F5 F7 F8
